Paper: PMC12841313
Gene lists read by software from the paper's tables and supplementary files (Rummagene). Names were converted to human gene symbols, whatever the organism studied; row order is not kept.

Column: ijms-27-00721.nxml-Table_3-Gene
Genes (10): SLC4A1, KCNN4, RHAG, ANK1, SPTA1, EPB42, ATP1A1, G6PD, SPTB, PIEZO1
